Source: Rummagene, which extracts columns of genes from supplementary tables. Genes are given as human symbols even where the study used another organism, and not in the table's order.

Genes (461): ABHD16A, ABL1, ACOT6, ACOXL, ADRA1A, AGT, AGTR1, AGXT, AHR, AKT1, ALAD, ALOX5, AMH, ANAPC2, ANKRD6, APBA2, AR, ARF1, ARG2, ARHGAP4, ARL2BP, ARL6, ASPH, ATP2A1, ATP2B4, ATP6V0A2, B3GAT3, BAG5, BAP1, BAX, BCL6, BECN1, BIRC2, BIRC3, BLOC1S6, BMF, BMP4, BMP5, BOK, BRCA1, BRSK2, BSG, C1QB, CACNB1, CALM1, CALML5, CAPRIN2, CAPZA1, CASQ1, CASR, CBX5, CBX6, CC2D2A, CCDC66, CCL19, CCL21, CCN1, CD209, CD22, CD28, CDC14B, CDC23, CDC25C, CDKL3, CELA1, CELF5, CGNL1, CHCHD2, CHD7, CLEC1B, CLEC9A, CNOT7, CNOT9, COPS2, CPEB4, CRLF1, CRTAM, CTC1, CTH, CTSH, CUX2, CWC25, CX3CL1, CX3CR1, CXCL5, CXCR4, CYBB, DACT1, DAPK1, DBI, DBNL, DDAH1, DDRGK1, DHPS, DHX36, DHX9, DKKL1, DNAJA1, DRD4, DRD5, DSCAM, DSPP, DSTYK, DUOX2, DVL1, E2F1, E2F8, EEF2, EGR1, ELMO2, EPHA1, EPHA2, EPHA5, EPHA8, ERAP1, ERBB2, ERLEC1, ESRRB, EYA3, F2R, F7, FABP6, FAF2, FAM20A, FAM91A1, FBLL1, FBXL5, FBXL6, FBXO33, FBXO45, FBXW7, FERMT1, FFAR4, FGF20, FIGLA, FIGNL1, FLNA, FLVCR1, FOSB, FXYD1, FZD8, GADD45A, GALNT18, GAS6, GATA3, GCDH, GEN1, GFPT2, GHSR, GIPR, GLB1, GLI1, GOLGA7, GOLGB1, GPR15LG, GPR161, GPR18, GPS1, H1-1, H1-2, HAT1, HDAC9, HGF, HIGD2A, HK2, HK3, HLA-E, HOXC8, HPN, HSD17B8, HSP90AB1, HTN1, HTR2A, HTR3C, HTRA2, HTT, HYAL3, ICAM1, IFNA7, IFT140, IFT172, IFT52, IGBP1, IKBKG, IL10, IL15, IL18RAP, IL1A, IL1B, IL2RA, IL38, IL6, ILK, IMPA1, INPP5F, INSL3, IRF2, IRX1, ITGAV, ITM2C, JARID2, KALRN, KAT14, KCNA5, KCNIP1, KCNJ9, KCNMA1, KDR, KIF13B, KLHL20, KRR1, KRT19, KRT8, KYAT1, LCE1D, LCN1, LEP, LGALS1, LGR4, LLGL2, LMF1, LMOD2, LPAR1, LPAR3, LTF, LZTS2, MAGEA2, MAP2K6, MAP3K12, MAP4K3, MAST2, MDM2, MEIS1, MGARP, MINAR1, MKNK1, MLH3, MMP1, MMP14, MMP8, MNDA, MOCS3, MSH2, MSTN, MSX1, MT1M, MTOR, MUC3A, MUL1, MVP, MYC, MYCBP2, MYH9, MYO5A, MYOCD, NADK, NAF1, NANOS1, NAT10, NCOR2, NDFIP1, NDST1, NEK2, NEU2, NFATC1, NFATC4, NGF, NLGN2, NLRP2, NME1, NOD2, NOX1, NPAP1, NPLOC4, NPY5R, NR3C2, NRAS, NTRK2, NTSR1, NUP153, NUP85, NUP98, NYAP1, OAZ1, OR10V1, OR2M4, OR4C11, OR52N5, OR56B2, P2RX4, P2RX7, P2RY4, PADI6, PAK1, PARS2, PAX6, PAXIP1, PCSK5, PDCD1LG2, PDE1A, PDE4B, PDE5A, PDK2, PENK, PFKFB1, PHLDB1, PIK3R2, PITPNA, PIWIL1, PKD2, PLA2G10, PLA2G4F, PLCE1, PLCG1, PLEKHA1, PLEKHG1, PLN, PLOD2, PLXNB3, PMAIP1, POLR2K, PPIA, PPP1R15A, PPP2R5A, PPP3CB, PRKACB, PRKAG2, PRKAR1A, PRKCQ, PRKDC, PRKN, PRLH, PSMB2, PSMC1, PSMC5, PSMC6, PSMD10, PSMD2, PSME4, PTEN, PTGER4, PTGS2, PTPN22, PTPRG, PTPRS, RAB21, RAB29, RAD51C, RALGAPA2, RAPGEF2, RASA3, RASIP1, RBX1, RCE1, RELA, REST, RFLNB, RHOT1, RIF1, RIPK2, RIPOR2, RNF10, RNF146, RNF8, RNMT, ROCK1, RPL13A, RPL39, RPL41, RPS17, S100B, SAV1, SCARB1, SDC4, SERGEF, SFRP2, SH2B1, SHROOM3, SIK1, SKA3, SLC25A38, SLC30A8, SLC35A3, SLC44A4, SLC52A1, SLC7A11, SLC7A7, SMPDL3B, SNAP23, SNX1, SNX3, SOD1, SORL1, SOX1, SPTA1, SPTB, SQSTM1, SRC, SRGAP2B, SRPK2, SSH1, SSTR2, STEAP4, STK36, SUMO1, SUPT6H, SYT12, TAF1, TBX21, TERT, TESK1, TEX12, TF, TFDP2, TGFB3, TGM1, THBS1, TIPARP, TLE1, TLL2, TLN1, TLR1, TLR5, TLR9, TNF, TNFRSF18, TOR1B, TRAPPC11, TRMT112, TSC1, TTC21A, TUFM, TXNDC8, TYRO3, UBAP1, UBQLN1, UFL1, ULK1, VEGFA, VPS18, VPS26A, VPS4A, VSIR, VWF, WDPCP, WNT5A, WNT7B, WRAP53, WRN, XBP1, XCL1, XRN1, YWHAB, YWHAE, ZBTB1, ZBTB7A, ZBTB7B, ZCCHC3, ZNF423, ZNHIT3, ZP3
Column: bt-30-1-98-supple2.xlsx-GO_BP-Unnamed_282

Genes (472): ABCC8, ABL1, ABL2, ACOT11, ACP6, ACVRL1, AGO1, AGO4, AGT, AGTR1, AGXT, AHR, AHSG, ALDH1A2, ALOX12B, ALX4, ANGEL2, ANGPT1, ANKRD6, ANO3, APBB1, APCS, APLN, APOA1, APP, APPL2, ARHGAP19, ARHGDIA, ARV1, ATP11B, ATP6V1A, ATP7A, AXIN1, AXL, B3GNT8, BAD, BCAR1, BCAR3, BFAR, BIN1, BIRC3, BMP7, BPIFA1, BRD4, BTBD7, C1QB, C1QBP, CACNB2, CALB1, CALM3, CAPZA2, CASP5, CASQ2, CASR, CAV1, CAV3, CBX8, CCL20, CCL21, CCND1, CCNE2, CD276, CD28, CD44, CDC14A, CDC16, CDC23, CDC27, CDH1, CEP83, CERKL, CFAP263, CFLAR, CHMP2A, CHMP2B, CHMP5, CLASRP, CLEC16A, CNIH3, CNOT6L, CNOT8, COPS3, CORO1B, COX16, COX7B2, CTBP2, CTSK, CX3CL1, CXCL12, CYC1, CYFIP1, CYTL1, DAPK3, DDT, DDX11, DHX29, DHX36, DIO2, DISC1, DMRTA2, DOCK8, DRD5, DSG1, DTX1, DUSP26, DVL1, DVL2, E2F2, ECM1, EDN1, EFNA1, EGR3, EHD3, EIF2B4, EIF4A3, ELANE, ENOSF1, EPB41L5, EPGN, EPHA3, EPHA7, EPHB1, ERBB3, ERCC1, ERCC3, ESR1, ESRRG, ETF1, EXO1, F11, F2R, F2RL1, FABP7, FADD, FBXL5, FBXW8, FERMT1, FEZ2, FEZF1, FFAR4, FIGN, FMR1, FOLR1, FOSL1, FOSL2, FOXJ1, FPR1, FPR2, FXN, FZD3, FZD5, FZR1, GADD45B, GAL, GAS6, GATA1, GATA2, GBP1, GBX1, GCLC, GCNT3, GDF9, GIP, GJB3, GLI2, GNAI2, GNRH1, GPLD1, GPR149, GPR20, GPS2, GZMA, H1-3, H2BC12, HBA1, HCRT, HDGFL3, HEG1, HELB, HEXB, HEY2, HFE, HHEX, HIC2, HILPDA, HIPK2, HLA-G, HMGB1, HMX3, HORMAD2, HOXD8, HSPA1A, HTN3, IFNA8, IFT20, IGF1, IGF2, IL13, IL17A, IL17RC, IL18, IL1B, IL1R1, IL4R, IL6, IL6R, ILK, IMPA2, IMPACT, ING2, INSL4, INTU, IP6K2, IRF8, IRS4, ISL1, ITGAX, ITSN2, JPH3, JUN, KAT6B, KAT8, KCNE5, KCNJ10, KCTD17, KIF4B, KNG1, KRAS, KRT9, LAMTOR1, LAT, LAX1, LCE1E, LDLR, LEFTY2, LEP, LGALS1, LHCGR, LIMK1, LLGL1, LMTK2, LYN, MAP3K3, MAPK8, MAPKAPK3, MAPRE3, MAPT, MBD2, MEF2C, MEIS2, MEX3C, MMP16, MMP3, MMP9, MPO, MRC1, MSN, MT1A, MT1X, MTHFR, MUC1, MUC4, MYH10, MYO1G, NAGS, NAPA, NDRG4, NECTIN1, NEDD4, NEUROD1, NFATC4, NFE2L1, NGFR, NKX3-1, NLRX1, NME2, NOD2, NOP53, NOX3, NOX4, NPAS4, NPHP3, NPPA, NR4A2, NTF3, NTRK1, NTRK3, NUP205, OAZ2, OCA2, OGFOD1, OPN3, OR2L2, OR4S2, OR52N2, OR52N5, OR6X1, OSBP2, OSGEP, P2RY1, P2RY6, P4HB, PALLD, PAQR3, PARP9, PAX6, PCDH17, PCID2, PCK2, PCSK9, PDE1B, PDE2A, PDE4D, PDK3, PEBP1, PF4, PHGDH, PIK3R4, PIN1, PKD2, PKHD1, PLA2G7, PLCG1, PLN, PLTP, PLXNB3, PML, PMP22, POLR2L, PPOX, PPP2R5D, PPP3CA, PPP3CC, PPP6R3, PRDM2, PREX1, PRKACA, PRKACB, PRKCH, PRKCZ, PRKD2, PSAP, PSEN1, PSMB3, PSMC2, PSMC6, PSMD3, PTN, PTPN1, PTPRJ, QDPR, RAB12, RAB29, RAD51D, RBMXL1, RCAN1, RDH8, RECQL4, RHOV, RIPOR2, RNF169, RPA4, RPE65, RPL36A, RPL41, RPS19, RREB1, RSPH9, RTF1, RTN4RL2, SARM1, SDC1, SDC4, SEMA3D, SEMA5A, SEMA5B, SEMG1, SERPINF1, SFN, SFPQ, SFRP1, SIAH1, SLC25A11, SLC38A4, SLC39A3, SLC6A3, SLC7A6, SLK, SMAP1, SMARCD3, SMG5, SMOC1, SOX11, SOX2, SPAG17, SPARC, SPTAN1, SPTBN1, SRD5A3, SRI, SSTR3, ST6GALNAC5, STAP1, STAT5B, STXBP4, SULF1, SUPT6H, TADA2B, TAF5, TARBP2, TAS2R13, TAS2R60, TBC1D24, TBC1D30, TET1, TEX11, TFAP2A, TGFA, TGFB3, TGM3, THOC1, THOC7, TIMP1, TLE2, TLR2, TMF1, TMOD1, TNFRSF11A, TNFRSF12A, TNFRSF14, TNFRSF1B, TNFSF11, TNR, TOPAZ1, TP53, TPGS1, TRAF7, TRIM21, TRIM27, TRIM5, TRPM4, TSC22D3, TSKU, TSLP, TTPA, TXN, TXNL4B, UBB, UBE2S, URAD, USF1, UTP14C, VCP, VPS18, VPS33B, VWA2, WDR1, WDR48, WNT1, WNT2, WNT3A, WNT7B, WNT8A, XCL1, YWHAE, YWHAG, ZAP70, ZC3H12A, ZDHHC15, ZDHHC2, ZNF365, ZNHIT3
Column: bt-30-1-98-supple2.xlsx-GO_BP-Unnamed_283

Genes (461): ABCA1, ABHD17C, ABHD6, ACSL1, ACTR3B, ACTR8, ACVR2B, AGRN, AGT, AGTR1, AGTR2, AK5, AKT1, ALOX15, ANXA2, ANXA5, ANXA6, AP2A1, APOA1, APOB, ARG1, ARHGDIA, ASH1L, ASH2L, ATP2A2, ATP5F1B, ATP6V1B1, ATP7A, ATXN1L, AVP, AXIN1, AXIN2, BABAM1, BACE1, BCL9, BMERB1, BMP10, BMP5, BMPR2, BPTF, BRCA2, BST1, BTRC, C1QC, C1QL4, C2CD3, C3, CABIN1, CACNA1H, CACNB3, CALCA, CALM2, CAMK2A, CARD14, CARD8, CASP8, CAV3, CBX7, CCL21, CCNK, CD151, CD19, CD40, CD80, CDC20B, CDIP1, CFAP157, CFAP221, CFAP410, CHAMP1, CHD1L, CHMP4A, CHST9, CNEP1R1, CNIH3, COA4, COBL, CTSL, CXCL12, DAAM2, DAXX, DBT, DDX23, DGKI, DKK4, DKKL1, DLAT, DOCK8, DSG2, DVL1, DVL3, E2F3, ECPAS, EDA2R, EDN2, EFNA1, EFNA3, EGR3, EIF2B3, EIF4A3, ELF3, ENHO, EPHA4, EPHA8, EPHB3, ERCC4, EREG, ESR2, ETAA1, ETV2, EXOC8, F11R, F12, F13B, FABP5, FAM3A, FAS, FASLG, FAT4, FBXL4, FBXO22, FBXO31, FES, FEZ1, FFAR4, FGD2, FGF23, FMR1, FOLR2, FOXG1, FPR2, FSTL4, FUT8, FXYD7, FZD2, GATA1, GATA2, GATA3, GATA4, GBX2, GCGR, GCLM, GDI1, GEMIN8, GFRA4, GGT1, GJA5, GJB2, GLI3, GLRB, GLYATL1, GNAI3, GNL3, GOLGA3, GOLPH3, GSDMD, GSX2, H1-4, HACE1, HCRTR1, HDAC4, HDGFL3, HFE, HINFP, HLX, HMGCR, HOXD9, HPX, HSPA1B, HSPA2, HTRA3, ID1, IDE, IDO1, IFNA10, IFNL2, IFT122, IGF2, IK, IKBKE, IL18, IL2, IL23A, IL36B, IL6, IL6ST, ILF3, IMP3, IMPDH1, INHA, INHBB, INPPL1, INSR, ISYNA1, ITGA2, ITGB1, ITGB2, JAG1, JPH4, KARS1, KCNE4, KCNG3, KCNJ11, KCNMB4, KDM1A, KIF11, KLB, KLF7, KLHL3, KMT5A, KRT14, KRT76, L1CAM, LCE1F, LEP, LFNG, LHX1, LIMK1, LMAN1, LPL, LRRC8C, LSM6, LYAR, MADCAM1, MAFB, MAFF, MAP3K12, MAPK10, MAPK3, MBTPS2, MCHR1, MED12, MEI1, MET, MME, MMP14, MPP2, MRPL46, MSX1, MT1B, MT2A, MTFR1L, MTNR1B, MTOR, MUC5AC, MYLK, MYO1D, MZB1, NAGK, NBEAL2, NBN, NEDD4L, NEFL, NELFE, NFKB1, NKX3-1, NKX6-1, NLRP1, NLRP6, NMNAT1, NMRK1, NOD2, NODAL, NOTCH1, NRARP, NTRK1, NUP54, OCA2, OCRL, ODF1, OGT, OR2K2, OR4C6, OR52E6, OR52N2, OR6M1, OSBPL3, P2RY11, PABPC3, PADI6, PAFAH1B1, PAG1, PAK1, PAK3, PANK2, PANX1, PANX2, PARD6A, PAX2, PCNT, PDE4A, PDGFB, PDK4, PDZD11, PEF1, PER2, PES1, PF4, PHF21A, PHF8, PIGP, PKD2, PLA2G1B, PLEKHM2, PLPP1, PLPP4, PLXNA4, PMAIP1, PML, POPDC2, PPID, PPP1R10, PPP1R3G, PPP3CB, PPP3CC, PPP3R1, PPT1, PRELID2, PRKAA1, PRKACG, PRKDC, PRKN, PROK1, PRPF19, PRRX1, PSMB4, PSMC3, PSMD1, PSMD4, PTEN, PTF1A, PTK2, PTPN11, PTPRK, PUS7, RAB11A, RAB11B, RAB3GAP1, RAF1, RAPGEF1, RASIP1, RB1, RBP4, RETN, RHOA, RHOF, RNF144B, ROCK2, ROR2, RPL36A, RPLP0, RPS14, RPS21, RPS6KB1, RRM2B, RTF1, S100A2, SALL3, SASH3, SCARF1, SDC4, SEMG2, SERPING1, SERTAD1, SESN2, SFRP1, SFTPD, SH3GLB1, SH3RF1, SHC3, SIAH2, SKIC8, SLC30A6, SLC39A2, SLC6A8, SLC9C2, SLFN11, SLITRK6, SMO, SMYD3, SORL1, SOX18, SOX9, SPHK1, SPTB, SPTBN2, SPTBN5, SRD5A3, SRF, SRGAP2C, SRPX2, SRSF1, SSTR4, STAP1, STING1, STOML2, STRA8, STT3B, STX17, STYX, SUV39H1, SYDE1, SYK, SYNJ1, SYNJ2BP, SYT1, TAC1, TAF7, TANC1, TAOK3, TARM1, TBX1, TCHH, TEAD2, TFAP2B, TFEB, TGFB1, TGFBR1, TIFAB, TLE3, TLR4, TLR9, TNF, TNFRSF18, TNFRSF1B, TNFSF11, TNKS, TNNC2, TP73, TPR, TRIP12, TSPYL5, TYMS, UBE2B, UBR1, UBXN2A, UNC13A, USP14, VAV1, VIM, VNN1, VPS39, VTA1, WAC, WBP2, WDR19, WDR24, WNT3, WNT3A, WNT4, WNT8B, XDH, XIAP, YWHAG, ZBTB16, ZC3H12A, ZCCHC3, ZFAT, ZNF335, ZNF385A, ZYX
Column: bt-30-1-98-supple2.xlsx-GO_BP-Unnamed_284

Genes (469): ACAT1, ACSL3, ACSL5, ACSM5, ADAMTSL4, ADRB2, AFF4, AGT, AGTR2, AICDA, AIMP1, AKR7L, AKT1, AKT2, ALAD, AMH, ANKRD1, ANXA1, ANXA5, APOD, APOL2, ARG2, ARHGAP22, ARHGAP31, ARHGAP35, ARRB1, ASS1, ASTN2, ASXL1, ATF3, ATM, ATP13A2, ATP1A2, ATP2A3, ATP5F1C, ATP5PB, ATP7A, ATR, BAG6, BAIAP2L1, BANF1, BANK1, BCL2, BFSP2, BGLAP, BHLHE40, BICDL1, BLM, BLOC1S4, BMP2, BMS1, BRAF, BRIX1, BST2, C1QC, C1R, C21orf91, CACNA1G, CACNB4, CACNG4, CALCR, CALM3, CAPRIN2, CAPZB, CASP3, CASP8, CASP9, CASR, CAV1, CC2D1B, CCDC88C, CCL22, CCNF, CD28, CD320, CD86, CEACAM6, CER1, CHD5, CIC, CITED1, CLEC4E, CNTN2, COG3, CRACR2A, CRLF3, CTNNA1, CTNNB1, CTSV, CXCR4, CYP26B1, DAB2, DAB2IP, DBH, DDR1, DDR2, DDX3X, DDX60, DEF8, DEPTOR, DHFR, DIAPH1, DIMT1, DLD, DNAJC18, DNALI1, DONSON, DROSHA, DSG1, DVL1, E2F4, ECI1, ECSIT, EDN1, EDN3, EFNA5, EFNB2, EGR4, EIF2B2, EIF3E, EIF4E1B, EPHA7, EPHB1, EPHB4, EPN2, ETV2, EZH2, FABP4, FABP7, FBXO22, FBXO5, FGF20, FGF8, FOSL1, FOXA2, FOXP1, FUOM, FXYD6, FYN, FZD1, FZD5, FZR1, G0S2, G6PC2, G6PD, GAL, GALNT4, GATA2, GATA4, GBA1, GBF1, GCG, GEMIN4, GGT1, GK5, GLDC, GLI3, GLRA3, GNA12, GNAI3, GNRH1, GOLGA2, GPAM, GPD1L, GPR27, GPR88, GSX1, H1-5, H2BC1, HACL1, HBA2, HBEGF, HCRTR2, HES1, HES4, HEYL, HLA-DPA1, HMGB1, HMOX1, HRG, HSD3B7, HSP90AB1, HSP90B1, HSPB1, HTR1A, ICAM1, ICE1, ID1, ID2, IDO1, IFI16, IFNA13, IFNL3, IFT81, IGFBP2, IKBKB, IL1B, IL23A, IL2RA, IL36R, IL37, IL6, IL6R, IL7, IMPACT, IMPDH2, INHA, INHBA, INPP5J, INS, INSRR, IQSEC1, IRAG2, IREB2, ITGA2B, JAG2, JAK2, JUN, KCNIP3, KCNJ12, KCNK2, KDM2B, KIF25, KLF4, KLHL3, KYNU, L3MBTL1, LAMA2, LARP1, LCE2A, LDOC1, LHB, LHX8, LILRA4, LIME1, LIMK1, LIN28A, LMF1, LMX1A, LPAR4, LRIG1, LRIT3, LRP1, LRP2, LRRC8B, MADD, MAML1, MAP2K1, MAP2K4, MAP2K5, MAP3K21, MAPK13, MAPK8IP2, MAPKAP1, MAS1, MED12, MESP1, MGAT5, MIOX, MLLT3, MLST8, MMP15, MRPL48, MS4A1, MSX2, MT1E, MT3, MUC6, MYADM, MYBPC3, MYOD1, NADK, NCK2, NEK11, NEUROG3, NHP2, NLGN3, NLRC3, NOS3, NOTCH1, NOX4, NPFF, NPRL3, NPY1R, NR0B1, NRCAM, NRXN3, NT5C3A, NTRK2, NUP214, NUP62, OCRL, ODF2, ONECUT2, OPHN1, OPRK1, OR10G4, OR52E6, OR52E8, OR5D14, OR7A17, OR8D4, OSTF1, P2RY12, PANX1, PARD6A, PAX4, PCNA, PDE4B, PDGFA, PDP1, PF4, PGF, PHACTR1, PHEX, PHLDB1, PIANP, PIK3R3, PLCB2, PLCG1, PLCL2, PLK1, PLP1, PLPP2, POLR3B, POR, POU3F2, PPM1F, PPP1R15A, PPP3R1, PPP5C, PPP6R1, PPT1, PREX1, PRKAA2, PRKCB, PRORP, PRPF19, PRPF39, PRR16, PSIP1, PSMB5, PSMC4, PSMD2, PSMD5, PSMF1, PTGER4, PTGS2, PTK2, PTK2B, PTPN14, PTPRM, PYGO2, RAG1, RBP4, RBSN, RGN, RHOA, RHOB, RHOBTB2, RIGI, RIOK3, RIPK1, RNASEL, RNF125, RNF2, RPLP0, RPLP1, RPS19, RPS24, RPS6KB1, RRM2B, RUFY3, RUVBL1, S100P, SAMD5, SAPCD2, SAR1A, SCARA3, SCGB1A1, SDCBP, SELENOS, SELP, SEMA5A, SEMA5B, SFRP1, SFRP2, SFTPD, SH3GLB1, SHQ1, SIAH3, SLC17A8, SLC27A1, SLC2A8, SLC34A1, SLC38A1, SLC8A1, SMC6, SNW1, SOX11, SOX9, SPART, SPHK1, SPTBN1, SQSTM1, SRC, SRF, SRGAP2C, SRSF2, SSTR5, STARD7, STOML2, SUMO3, SUZ12, SYT4, SZT2, TACR1, TAF9, TARBP1, TAX1BP1, TBC1D7, TBL1XR1, TBX2, TGFB2, TGFBR2, TGS1, THADA, THBS4, TLE4, TMEM17, TMEM231, TMOD1, TNF, TNFRSF1A, TNFRSF21, TNFSF11, TNKS2, TNNC1, TNNI3K, TOR1A, TRIB2, TRPC5, TRPV1, TSG101, TSPAN8, TTK, TTL, TUBB8, ULK2, USP30, USP33, VAMP7, VAV2, VILL, VPS37C, WDR19, WDR72, WIPF3, WNT16, WNT2B, WNT5A, WT1, XIAP, XKR8, XYLT1, YWHAH, ZDHHC3, ZFYVE26, ZNF675
Column: bt-30-1-98-supple2.xlsx-GO_BP-Unnamed_285

Genes (462): ACLY, ACOX1, ACSL1, ACSL4, ADAMTS1, ADAMTS3, AFG1L, AGO2, AIF1, AJAP1, AKIRIN2, ALMS1, AMIGO2, ANG, ANKRD17, ANLN, ANO1, ANO6, ANXA2, ANXA6, AP1M1, APLNR, APOA1, APOBEC3G, APOD, AREG, ARF3, ARHGAP8, ARHGEF15, ARID2, ARL13B, ARV1, ASPRV1, ATG16L1, ATG3, ATL2, ATP11A, ATP2B4, ATP5F1D, ATP6V0D2, ATP6V1B2, AURKA, AUTS2, BABAM2, BARD1, BCCIP, BCL2, BGLAP, BIRC7, BLM, BMP10, BMP5, BMPR1A, BRCA1, BTG1, C15orf62, C1R, C4A, C5AR1, CACNA2D2, CACNA2D3, CACNG1, CACYBP, CALR, CAMK2N1, CARD11, CATSPER3, CAV1, CBFA2T2, CCL23, CCNA2, CCNB1, CD22, CD244, CD274, CDC20B, CDK1, CDKL5, CEACAM1, CLASP2, CLTRN, CNKSR3, CNOT3, CNOT8, CNTN6, CPNE1, CTNNA2, CUBN, CXCL10, CXCL12, DCK, DECR2, DEDD2, DERL3, DKC1, DKK1, DLG1, DLG4, DLGAP3, DLL1, DMD, DPPA3, DRG1, DSG2, DUOX1, DUSP1, DUSP16, DVL2, DYNC1LI1, DYNLL1, E2F1, E2F5, ECM1, EDN1, EDN3, EDNRB, EFCAB7, EGF, EGFR, EIF2B5, ELK3, ENPEP, EPHA8, EPHB2, EPS8, EPYC, ERCC6, ERN1, ERO1A, ETV5, EXOSC2, F2, FANCA, FAP, FASLG, FBXW8, FERMT3, FGF13, FLNA, FLT3LG, FN1, FOXA1, FSCN1, FXYD5, FZD1, FZD4, FZD5, GAA, GALNT8, GATA3, GBA1, GBP1, GCK, GDF6, GDI1, GDI2, GH1, GJB3, GLI2, GMPR2, GNAS, GOLGA2, GPATCH1, GPR183, GRB2, GRHL3, H1-6, HBB, HDAC9, HECW2, HERPUD1, HFE, HLA-DPB1, HMGA2, HMOX2, HNRNPU, HPCA, HSBP1, HSP90AA1, HSPA1A, HSPD1, HTR1B, HTRA2, HTT, IDO1, IFI6, IFNA14, IFNA2, IFNL1, IL10, IL17RB, IL36A, IL4, IL6R, IL7R, INAVA, INCA1, INHBA, INSIG1, INTS8, IREB2, IRS2, ITGA3, ITGA5, ITGB1, ITSN2, JADE1, JAK3, JUP, KANK1, KAT6A, KAT6B, KAZN, KCNIP2, KCNJ13, KCNK10, KISS1, KITLG, KLHL22, KRTAP4-8, LAMTOR2, LARS1, LCA5L, LCE2C, LHCGR, LLGL1, LMO4, LMOD1, LMX1A, LRP1, LRRC8C, LY6H, LY96, LYN, MAD2L1, MAP1LC3B, MAP2K7, MAP3K1, MAP3K13, MAPK8IP1, MARCO, MARS2, MED19, METAP1, MFF, MKS1, MMP12, MMP16, MMP17, MORC1, MRPL22, MRPS23, MSH2, MSN, MT-CO1, MT1F, MTA3, MTOR, MUC1, MUC7, MUL1, MYH6, MYOG, NCK1, NDNF, NFE2L2, NFKBIZ, NKAP, NLE1, NLGN3, NLRP10, NME2, NMRK2, NMUR2, NOP10, NOP53, NOTCH1, NPLOC4, NPTX1, NPY2R, NR4A1, NRXN1, NTMT1, NTRK1, NTRK3, NTSR1, OPRL1, OR10G7, OR52E4, OR52E8, OR5F1, OR5L1, OR5L2, ORAI1, OSBP, OVOL1, OXSM, PADI4, PAK1, PARP16, PATZ1, PAX6, PCBP1, PDCD1, PDE5A, PDGFA, PDGFB, PDGFRA, PEX7, PGK1, PGLYRP4, PHLDA2, PIAS1, PIK3CD, PINK1, PKN1, PLA2G12B, PLBD1, PLCB3, PLCE1, PLCG2, PLEKHG5, PLOD3, PLPP3, PLS1, PLXNA1, POPDC3, POU4F2, PPHLN1, PPME1, PPP6C, PRKN, PRL, PRMT9, PROS1, PRSS8, PSCA, PSMB6, PSMC5, PSMD3, PSRC1, PTCD2, PTK2B, PTPN2, PTPRN, PTPRO, RAB11FIP4, RAB29, RAB40AL, RAP1A, RBMX, RECQL5, REEP2, REG1A, REN, RHOA, RHOB, RHOG, RIF1, RIPK1, RIPK2, RNF214, RPLP1, RPLP2, RPS27, RPTOR, RUBCN, RXRA, SART3, SAV1, SCUBE1, SCYL2, SEMG1, SERP2, SERPINE1, SETD7, SFN, SFRP1, SH3RF2, SH3RF3, SHANK2, SHLD2, SIDT2, SIRPG, SLC11A2, SLC19A1, SLC39A14, SLC6A15, SLC7A11, SLC8A3, SLIT2, SMG5, SNAP29, SNAPIN, SORL1, SP3, SPDYA, SPTBN2, SRGAP1, SRSF3, ST6GAL1, ST6GALNAC3, STAT5B, STMN3, STRAP, SULT1E1, SUZ12, SYN3, SYPL2, SYS1, SYT5, TAC1, TAF1, TAF10, TATDN2, TBX5, TBXA2R, TCTN1, TF, TGFB3, TGFBR3, THSD7A, THY1, TLR2, TMCO6, TMEM216, TMEM38B, TMSB4X, TMTC1, TNFAIP3, TNFSF14, TNIK, TNNI1, TOR1A, TP53BP1, TRAK1, TRERF1, TRPV2, TSPAN6, UBE3B, UCHL5, UFL1, URB2, USP28, VAMP8, VCAM1, VCL, VNN1, VSIG1, VSIR, WDR1, WDTC1, WEE1, WNT3, WNT6, WT1, YTHDF1, YTHDF3, YWHAZ, ZC3H11D, ZFP36L1, ZFX
Column: bt-30-1-98-supple2.xlsx-GO_BP-Unnamed_286

Genes (451): AAAS, ABL1, ACACB, ACAN, ACOX2, ADAMTS1, ADRB2, AGT, AIPL1, AKT2, ALDOB, ALK, ALOX15B, ALS2, ANAPC5, ANGPT1, ANKRD17, AP1AR, APLN, AQP1, ARG1, ARHGEF2, ARHGEF4, ASIP, ATG13, ATG16L2, ATP13A2, ATP1B1, ATP6V0C, ATP6V1C2, ATR, ATRX, AURKA, AVP, B3GNT5, B4GALT1, BAIAP3, BCL10, BCL2L1, BIN1, BLK, BMP6, BMPER, BMPR1A, C1S, C2CD4B, C5AR2, CA3, CABIN1, CACNA2D4, CACNB3, CADPS2, CASTOR1, CAV2, CBL, CCL24, CCL3, CCNYL1, CD27, CD38, CD74, CDC42EP4, CDON, CDT1, CEACAM1, CELF3, CFAP20, CH25H, CHRNA9, CLEC4D, CLEC4E, CLEC7A, CNOT4, CNOT6, CNTN2, COLQ, CRLF2, CTC1, CTNNB1, CUBN, CXCL8, CYFIP1, CYP4F12, DAG1, DAPL1, DCC, DCTD, DDX27, DEFA1B, DICER1, DKK1, DLG1, DLG2, DLX5, DMD, DNAJC13, DPY19L2, DTX3L, DUSP1, DUSP2, DVL3, E2F1, E2F2, E2F4, E2F6, EDNRB, EGFR, EGLN1, EGR1, EIF2B1, ELANE, ELAPOR1, ELK4, ENHO, EPB41L4B, EPHA4, EPHB1, ERBB2, ESRRB, F2R, FANCD2, FBLIM1, FBN1, FBXO22, FBXO45, FER, FGF21, FGFR1, FLT1, FMN2, FOXA1, FOXA2, FOXL2, FOXO4, FOXP1, FXYD4, FZD6, G3BP2, GAB1, GBGT1, GBP3, GCG, GDF3, GET4, GGTA1, GH2, GIGYF2, GLI3, GLIS2, GLRX2, GNAI1, GOLGA8N, GOLPH3L, GPER1, GPI, GPR15LG, GRWD1, H2AX, H2BC11, HAS2, HEYL, HFE, HIF1A, HIPK1, HLA-DQA1, HPGDS, HPN, HSD3B7, HSF1, HSP90AB1, HSPA1B, HSPE1, HTR2A, HYAL2, IFNA16, IFNB1, IFT172, IFT20, IFT25, IFT80, IGBP1, IGF1, IKBKG, IL10RB, IL17RB, IL23A, IL27RA, IL36RN, IL6, ING2, INPP5D, INS, IQSEC1, IRS2, ITCH, ITGA2, ITGA5, ITGA9, ITGB1BP1, ITGB5, JUN, KARS1, KCNIP1, KCNJ14, KCTD21, KLK5, KPNA6, KPNB1, KRT19, KRTAP1-4, LAMB2, LCE2D, LEF1, LEP, LGMN, LGR5, LHX1, LMX1A, LRFN2, LRP1, LRP4, LRRC8D, LYN, MAP1B, MAP3K3, MAP4K3, MAPKAPK3, MCHR1, MDGA1, MEGF11, MFSD2A, MICALL2, MIF, MMP14, MOCOS, MRPS33, MSH6, MSX1, MSX2, MT-CYB, MT1G, MUC21, MUL1, MUS81, MYB, MYH2, MYH7, MYOCD, NAT10, NCKAP1L, NDUFC2, NEK2, NF1, NFKBID, NHEJ1, NKX2-8, NKX3-2, NLRC3, NLRP10, NME8, NNT, NOCT, NOD2, NOTCH2, NPM1, NR1H4, NRG1, NRXN2, NSF, NSMCE3, NTRK2, NUAK2, NUP85, NUP88, OBSL1, OPRM1, OR52E4, OR52E5, OR5AP2, OR5D18, OR5K1, OR8U1, P2RX7, P2RY1, P2RY12, PAK2, PAN2, PARL, PAX2, PBLD, PCBP2, PCM1, PCNP, PDE4B, PDE4D, PDGFA, PDGFB, PDGFD, PDGFRA, PDX1, PEBP1, PECAM1, PECR, PEX13, PHETA2, PIH1D1, PIK3C2A, PIK3R1, PKN1, PLA1A, PLCB1, PLCG1, PLEK, PLSCR2, PLXNA2, PLXNA3, PLXND1, PMAIP1, POLR2M, PPP1R8, PRKAA1, PRKCD, PRKCE, PRKDC, PRKX, PRLR, PSAP, PSMB7, PSMC6, PSMD7, PSMD9, PSMF1, PTK2B, PTPN6, PTPRN2, PTPRR, RAB3A, RARA, RBM11, RDH11, REST, RGCC, RHBDD1, RHOU, RIGI, RIPK1, RIPK2, RNASEH2B, ROR1, ROR2, RPGRIP1L, RPLP2, RPS2, RPS28, RPS3, RPS6KA6, RTF1, RTN4RL2, RYR1, S1PR3, SART3, SCAMP5, SCRIB, SERINC5, SESN1, SETD2, SFN, SFRP2, SH3BP4, SHANK1, SHH, SHPRH, SIRT2, SKIL, SLC11A2, SLC2A12, SLC40A1, SLMAP, SMAD3, SMAD4, SMPD3, SNX9, SOX11, SP100, SPAG11A, SPESP1, SRC, SRSF4, SSH1, STAR, STK11, STK39, STMN3, STRA6, STX4, STX5, SULT1A2, SUPT6H, TAF12, TAF9, TAT, TBC1D14, TBX3, TFR2, THBS1, THRB, TIE1, TIMMDC1, TMBIM6, TNFAIP3, TNFRSF11A, TNFRSF1B, TNFRSF21, TNNI2, TOP3B, TP53BP1, TPM1, TPMT, TPX2, TREM2, TRIM11, TRMT10C, TRPV6, TUBA1A, TYMP, UBASH3B, UBE2K, UBE3D, UCHL3, UPF1, URB1, URI1, USP12, USP27X, VEGFA, VPS35, VPS4B, VTN, VWA2, WAPL, WDR1, WIPF3, WIPI1, WNT5A, WNT7B, XRCC2, XRCC3, ZBTB16, ZC3H12A, ZNF438, ZSWIM8
Column: bt-30-1-98-supple2.xlsx-GO_BP-Unnamed_287

Genes (458): ABCC1, ACAT2, ACY1, ADGRB1, ADIPOQ, AGER, AJUBA, ALKBH8, ALOX12B, ANAPC7, ANGPT1, ANKRD13C, ANXA2, AP3D1, APAF1, APBA1, APLNR, APP, APPL2, ARG2, ARHGEF3, ARRB2, ASL, ATG2B, ATP1B2, ATP2B4, ATP6V1C1, AURKC, AVPR1A, B4GALT2, BABAM2, BAD, BAG6, BARHL2, BCAS3, BCL11B, BCL2L2, BCLAF1, BIN1, BIRC2, BIRC7, BLNK, BLOC1S2, BRD1, BTK, C1S, C2, CALCA, CALML5, CAMK1, CARD8, CAV3, CCDC28B, CCL25, CCL3, CCL4, CCNE1, CD28, CD40, CD63, CDC42, CDK1, CDK20, CDK5R1, CDK5RAP3, CDKN2AIP, CHMP1A, CHMP3, CLASP1, CLIC6, CLN8, CNOT10, COBL, CORO1C, CRTC1, CTSO, CXCR1, CXCR2, CYCS, CYLD, CYP26B1, CYRIB, DAND5, DBNL, DBR1, DCLRE1A, DDB1, DDC, DDX60, DEPDC1B, DIABLO, DLG3, DLL4, DNA2, DNAJB1, DSPP, DTNBP1, DUSP3, E2F1, E2F3, EBF1, ECHDC1, ECM1, EDN1, EEF1A1, EFNA5, EGR1, EGR3, EHD3, EIF4G1, EIF6, EP400, EPB41L3, EPGN, EPHB3, ERBB3, ERBIN, ERN1, EVI2B, EVL, F2RL1, FABP5, FASN, FBN2, FBXO10, FBXO7, FERMT1, FES, FFAR4, FGF18, FGF23, FGFBP1, FGFR2, FIGNL2, FLCN, FOXA3, FOXP2, FOXS1, FYN, FZD7, GALC, GAPDHS, GART, GATA2, GATA4, GBP1, GCDH, GCG, GCH1, GCKR, GCLC, GDI1, GFAP, GGT7, GHR, GLI1, GMFB, GNAO1, GOLPH3, GPR183, GPR27, GREB1L, GSDME, H1-1, H3C7, HAVCR2, HDAC3, HECTD4, HECW1, HES1, HFE, HGF, HIC1, HLA-DQA2, HPCA, HRC, HSCB, HSD17B12, HSF4, HSPA8, HSPD1, HTR2B, HTRA2, HVCN1, IFNA17, IFNE, IFNG, IGF1, IGF1R, IGF2R, IL10, IL12A, IL31, IL36B, IL6ST, INO80, INSIG1, IP6K2, IRAK2, IRF1, IRF3, IRF4, ITGB3, ITPKA, JMJD6, JUNB, KCNAB1, KCNJ15, KCNK6, KDM2B, KIF3B, KLF10, KLK14, KRTAP19-8, LAG3, LAMTOR3, LAT, LBP, LCE3A, LCK, LDHC, LIF, LOC102724971, LTA, LTK, LY6G6C, MACROH2A1, MACROH2A2, MAD1L1, MAGEL2, MAGOHB, MAGT1, MAP2, MAP3K4, MAP3K7, MAP7, MARK2, METTL24, METTL3, MICAL1, MINK1, MMP9, MMRN2, MSX2, MT-ND3, MT1H, MTF1, MTHFD1, MTOR, MUC19, MVB12B, MYL1, MYO1C, NAF1, NANOGP8, NEU1, NEUROG1, NF2, NFE2, NFKBIZ, NKAIN2, NLGN3, NLRC3, NOG, NOTCH1, NPPA, NRCAM, NTRK3, NUP98, OPRK1, OR4C16, OR52E5, OR52L1, OR56A3, OR5AS1, OR5H1, OR8B3, ORC3, OSM, OVOL2, P2RY12, P2RY6, PABPN1, PAEP, PAK3, PALS1, PAN2, PATL1, PAX6, PAXIP1, PCBP4, PCGF2, PDCD4, PDE11A, PDE2A, PDE4D, PDK2, PDPK1, PDPR, PER2, PF4, PFKFB2, PINK1, PIP4P2, PKIA, PKM, PKNOX1, PLCG2, PLEKHG2, PLN, PLSCR3, PLXNB1, PNPLA3, POLDIP2, PPP1R1C, PPP2CA, PPP3CA, PRKCE, PRKCZ, PRKN, PRLH, PROX1, PRPF19, PRR7, PSMB8, PSMD4, PSMD8, PTK2B, PTPN11, PTPN22, PYM1, RAB14, RAB1A, RAB29, RAB3A, RACGAP1, RANGRF, RAPSN, RARB, RCOR1, RETN, RFC1, RGN, RGPD4, RHOC, RIPK2, RNF8, RNGTT, ROR2, RORA, RPS2, RPS27A, RPS3, RYR2, SBDS, SCX, SEH1L, SEMA5B, SERPINA7, SFN, SHCBP1L, SHPK, SHTN1, SINHCAF, SIPA1L2, SIRT1, SIRT4, SLAMF1, SLC11A1, SLC16A8, SLC17A8, SLC7A3, SLC8A1, SLIT1, SLIT2, SMAD4, SMOC2, SMPD3, SMU1, SNAI2, SNCB, SNW1, SOCS1, SP100, SPACA5B, SPIRE1, SRF, SRPX2, SRSF5, SSBP2, STARD3NL, STOML2, STX5, STYX, SUFU, SULT1A1, SYBU, SYT11, SYT4, TAMALIN, TBC1D5, TBL1XR1, TCAF2, TCAP, TCF3, TERT, TFRC, TGFB1, THUMPD1, TLR4, TMEM165, TMEM179B, TMOD1, TNF, TNFAIP6, TNFSF18, TNK1, TNNI3, TNRC6C, TRADD, TRAF6, TREM2, TRIM32, TRIM72, TRMU, TRNAU1AP, TSC1, TSC2, TSSK4, TWF1, UBR4, USP34, VAMP7, VAMP8, VGF, VIL1, VSIR, VWC2L, VWF, WBP2, WBP4, WDPCP, WDR48, WHRN, WNK1, WNT7A, WNT8A, YJU2B, YTHDF2, ZC3H12A, ZFP36L2, ZIC3, ZKSCAN3, ZMYND10, ZNF485, ZNF622, ZP3, ZRANB1
Column: bt-30-1-98-supple2.xlsx-GO_BP-Unnamed_288

Genes (458): ABCA1, ABCA4, ACAD10, ACTB, ACTL6A, ADAMTSL2, AGER, AGMO, AGTRAP, AHCY, AHNAK, AIF1, AKR1C1, AKTIP, ANXA3, ANXA6, ANXA7, AP2A2, AP3B1, APBA2, APC, APOA1, APOB, APOD, APOE, AQP1, AR, ARHGAP20, ARIH1, ATP1B3, ATP4A, ATP5F1E, ATP6V0E2, ATP6V1D, AXL, B4GALNT1, BBS4, BECN1, BEND3, BMP10, BMP2, BMP4, BNIP3, BRAF, BRSK1, BTRC, C1QA, C2, C3, C4B, CACNA1H, CACNA1I, CALR, CAMK2D, CASP1, CAV3, CBY1, CCDC66, CCL19, CCL5, CCNB1, CCP110, CD209, CD2AP, CD34, CD40, CD40LG, CDH1, CDON, CEMIP, CFAP20, CNKSR3, CPLANE2, CRLF2, CTSS, CUL4B, CYB5R4, DDHD2, DDX20, DDX47, DENND1A, DLG4, DLL1, DNAAF11, DNAJB2, DOK1, DPAGT1, DUOX2, DUSP1, DUSP4, DYNC1LI1, E2F4, EAF2, ECT2, EDA, EEF1E1, EEF2, EFNB2, EIF2AK4, EIF2S1, EIF5A, EIF6, ELF1, EN1, EPHB4, ERBB4, ESR1, EXOG, EZH2, EZR, F2RL2, FADD, FANCB, FBXO9, FCGR2B, FDXACB1, FERMT1, FFAR1, FGD1, FGF16, FLNA, FLT3, FOXK1, FRAS1, FSHB, FTH1, FXN, FZD8, GADD45A, GAS1, GAS6, GATA6, GBF1, GBX1, GCGR, GCK, GCLM, GEMIN5, GET3, GFAP, GFI1, GGT5, GHRH, GHRHR, GHSR, GLI1, GLRA1, GNAO1, GNAS, GNB1, GPLD1, GPM6A, GPR15LG, GPR183, GPR37L1, GSN, GSTO1, GTPBP4, H2BC11, HACD1, HAO1, HCK, HECW1, HIF1A, HLA-DQB1, HMGA2, HMGB1, HOXA1, HPX, HSP90AB1, HSPA1A, HSPA2, HSPB1, HSPB8, HTR2C, IFNA21, IFRD1, IGF2, IKBKG, IL10, IL12B, IL37, IL9, INPP5K, INS, INSIG2, IRF1, IRF3, IRF4, IRF8, IRS1, IRS2, ISL1, ISYNA1, ITGB4, ITGB5, ITM2A, JAK2, JCAD, JUND, KARS1, KCNJ16, KIF20B, KLHL3, KLRK1, KNSTRN, KRT4, KRTAP9-1, LAMA1, LAMA2, LATS2, LCE3B, LCMT1, LDHA, LECT2, LFNG, LGR4, LIMA1, LIMCH1, LRP1, LRRN3, LRSAM1, LSM1, LVRN, LY6G5C, LYN, MAFG, MAIP1, MAP3K19, MAP3K5, MAP4, MAPK8IP2, MAPKAPK2, MBIP, MEIOC, MELK, MFF, MLYCD, MMP14, MREG, MRPL45, MSTN, MT1M, MTHFD1, MTHFR, MTMR1, MTMR8, MUL1, MYB, MYCBP2, MYL2, MYO10, MYOC, NCK2, NDUFA13, NFE2L1, NFE2L2, NFKB1, NIN, NKD2, NKX2-1, NLGN4X, NLRP6, NOD2, NOTCH2, NOX4, NOX5, NPM1, NPNT, NPY1R, NR0B1, NR0B2, NRARP, NRTN, NSUN5, NTN1, NTSR1, NUDT1, NUPR2, NUSAP1, OAT, OPA1, OPRM1, OR2AG2, OR4C11, OR56A3, OR56A5, OR8A1, OR8K5, OTOF, OXT, PADI4, PAFAH1B1, PALB2, PAWR, PCGF2, PCYOX1, PDE7A, PDE9A, PDK4, PDPK1, PEAK1, PEX14, PF4V1, PGD, PHGDH, PI3, PIK3C2A, PKIB, PLCG1, PLCG2, PLEKHG2, PLSCR4, PLXNB3, PNPO, POMK, POU3F2, PPARD, PPFIA4, PPP1CA, PPP2R1A, PPP3CA, PPP3CB, PREX1, PRKAA1, PRKAA2, PRKACA, PRKD2, PRKDC, PRKN, PRNP, PRODH, PRPF38B, PRR7, PSEN1, PSMA3, PSMB9, PSMD1, PSMD5, PTK2B, PTPN1, PUM2, PYDC2, QRICH1, RAB23, RAB3A, RAB5A, RAB6D, RABEP1, RAD18, RAP2A, RAPGEF6, RARG, RASAL3, RBM24, RBPJ, RFC2, RGN, RHOBTB2, RIN1, RND1, RND3, RNF111, RNF112, ROBO2, RPS27A, RPS3, RPS3A, RTN4, RYBP, S100A8, S100B, S1PR1, SACK1D, SAMD14, SCAMP5, SDR16C5, SEMA4A, SFTPA1, SFTPD, SGO2, SHANK2, SHH, SIAH3, SIRT3, SLC17A5, SLC25A30, SLC38A7, SLC9A9, SLPI, SMAD6, SNAI1, SNCA, SNX4, SORCS3, SOX17, SPDYA, SPTA1, SRGAP2, SRSF6, SSBP3, SSH1, STAC3, STAT3, STC1, STING1, STMN3, SULT1A3, SURF4, SVIL, SYNGAP1, SYT1, SYTL2, TAF1, TAF7, TBC1D10C, TDRD7, TEK, TEX19, TF, TFAP2B, TGFB1, TGFBR2, TGM2, THADA, TLR9, TMEM108, TMOD3, TMSB4X, TNFRSF1A, TNFSF18, TNNT1, TOMM20, TPCN1, TREM2, TRIM15, TXNDC12, TYMS, TYSND1, UBE2B, UNC93B1, USP5, VASP, VEGFD, VGF, VHL, VPS13D, VPS41, WAS, WASL, WDR91, WNK4, WNT8B, XCL1, YY1, ZNF106, ZNF207, ZP4
Column: bt-30-1-98-supple2.xlsx-GO_BP-Unnamed_289

Paper: PMC8724844 (part 85 of 138)
